Paper: PMC6264624
Source: Rummagene, which extracts columns of genes from supplementary tables. Genes are given as human symbols even where the study used another organism, and not in the table's order.

Column: 12864_2018_5261_MOESM3_ESM.xlsx-up-regulated-KEGG_GENE
Caption: patterns revealed that the correlations of six samples were greater than 0.80 (Additional file **3**)  Detailed information of DEGs. (XLSX 135 kb)
Genes (33): PRDX6 SAP30 ASB4 HCN4 RNASEL INCENP APOL1 WAS CBX2 CAMK2B CACNB4 FLNA SNAI3 MOG FN1 GAST IRF1 RASL10B KLHL38 RRH CXCL13 LAMB4 CACNG4 RDH16 SCN2A ITGA2B AHR PPIL6 GP1BA SULT2B1 MGP IDO1 VAV1

Column: 12864_2018_5261_MOESM3_ESM.xlsx-down-regulated-KEGG_GENE
Caption: patterns revealed that the correlations of six samples were greater than 0.80 (Additional file **3**)  Detailed information of DEGs. (XLSX 135 kb)
Genes (77): NTN4 ZIC1 KCNC1 CEBPB TNNI1 TACC2 ATP2A1 HAND2 H2BC21 CPS1 SPIC CCL13 MMD MUTYH WAS CHST6 SYNC PPP1R3A A2M MMEL1 TRIM7 KLF2 UTS2R KCNQ5 GADD45A INHA P2RY13 KCNC4 NFKBIZ SELP HSPB1 AK9 AANAT SSTR5 TPM2 LAMB2 HSPB7 BMP8B PFKFB3 TPP2 RASL11A PKD2L2 TRIM39 RND3 SELE SCN4B KLF4 NDUFV3 PITX2 TNNT1 OXCT1 SCN5A SCN3B NECTIN4 CHRNA1 TPM3 SLC7A6 MYL2 DDO OTUD1 AQP1 RASSF6 FMN2 HECTD2 IL17RE NFKBIA MYL3 CYP8B1 MYBPC1 CD44 FBLN7 PMAIP1 PLN TBX1 NCAM1 PTPRR MYLK

Column: 12864_2018_Article_5261.nxml--Gene_symbol
Caption: total of 1119 genes were found expressed differentially at a fold-change ≥2 or ≤ 0.**5**  The up- and down-regulated Genes associated with breast muscle developmentMGPFLNCFBXO_25LAMB4MGAT3ASIC4MYL3TPM3PPP1R3BDGKDHSPB1HSPB7
Genes (11): PPP1R3B HSPB7 MYL3 ASIC4 TPM3 HSPB1 DGKD FLNC MGP LAMB4 MGAT3
